Paper: PMC4434893
Gene lists read by software from the paper's tables and supplementary files (Rummagene). Names were converted to human gene symbols, whatever the organism studied; row order is not kept.

Column: srep09742.nxml--Nodes
Caption: signaling mediated STS metastasis pathogenesis. Their role and association with Notch is described in **Table 3**  STS metastasis-specific Notch signaling network hubsMYCRELAYY1FOSSP1STAT3TP53hsa-miR-21hsa-miR-34a
Genes (7): FOS MYC RELA SP1 STAT3 TP53 YY1
